Paper: PMC2991480
Gene lists read by software from the paper's tables and supplementary files (Rummagene). Names were converted to human gene symbols, whatever the organism studied; row order is not kept.

Column: v1.xml-Table_3-Gene
Genes (32): CD2 CREM VEGFA CEBPB IL1B HGF IL10 STAT4 IL1A LCK XBP1 PTGS2 EP300 HSP90AA1 FOS CNBP MMP9 IL15 NFKB1 CD247 CD28 CD3E CD40LG ZAP70 EIF3A TNF LAT HSP90AB1 CEBPA HSPA5 HSPA8 HLA-B
